Paper: PMC12226551
Source: Rummagene, which extracts columns of genes from supplementary tables. Genes are given as human symbols even where the study used another organism, and not in the table's order.

Column: fcell-13-1547523.nxml-TABLE_1-Causative_gene
Genes (11): CIB2, CDH23, MYO7A, CLRN1, ADGRV1, USH1C, USH2A, WHRN, ESPN, PCDH15, USH1G

Column: fcell-13-1547523.nxml-TABLE_3-Gene
Genes (5): USH1G, MYO7A, USH1C, CLRN1, WHRN
